Paper: PMC8496754
Source: Rummagene, which extracts columns of genes from supplementary tables. Genes are given as human symbols even where the study used another organism, and not in the table's order.

Column: nihms-1738619.nxml--Participant
Genes (5): RPS16 RPS18 RPS19 RPS21 RPS29
